Paper: PMC9549388 (part 1 of 2)
Source: Rummagene, which extracts columns of genes from supplementary tables. Genes are given as human symbols even where the study used another organism, and not in the table's order.

Column: mmc6.xlsx-inflammatory-CXCL10
Caption: endocytosis, PPAR signaling pathway, long-chain fatty acid transport, lipid catabolic process, and adipogenesis pathways (**Table S5**)  Table S5. Lists of genes in related pathways obtained from the MSigDB database, related to Figure 5 and Figure 7
Genes (199): RTP4, P2RY2, IL15RA, IL1R1, SLC11A2, CLEC5A, IL6, KLF6, HIF1A, PCDH7, SPHK1, SLC7A1, CD70, ATP2C1, LTA, ICAM4, CD40, ICOSLG, APLNR, PSEN1, KCNMB2, CCL22, CCL7, SCARF1, MARCO, CX3CL1, IL1B, CD55, CD82, ICAM1, ADRM1, CCL24, OLR1, SGMS2, IL10RA, PLAUR, SLC28A2, OPRK1, HBEGF, IFNAR1, IL2RB, TNFRSF9, PTGER2, OSM, TNFAIP6, SELENOS, MEFV, P2RX7, PTGER4, IL1A, NOD2, OSMR, TNFSF15, IFNGR2, FFAR2, PIK3R5, BST2, NAMPT, LCP2, CD14, LAMP3, GPC3, TACR3, ATP2B1, IL4R, GPR132, F3, TNFSF10, SLC31A2, ROS1, NDP, CXCR6, SELE, SLAMF1, GNA15, IRF7, STAB1, ABCA1, LPAR1, TPBG, CCRL2, RIPK2, INHBA, PVR, IL18R1, NPFFR2, KCNJ2, GNAI3, TACR1, HAS2, P2RX4, HPN, HRH1, PTGIR, NMUR1, IL12B, SELL, IRAK2, IL7R, C5AR1, RNF144B, AXL, CCR7, EREG, CXCL9, BTG2, DCBLD2, FZD5, CSF3, TLR2, MET, SCN1B, C3AR1, IL10, CALCRL, VIP, MYC, CSF3R, AHR, NLRP3, ITGA5, LIF, CXCL11, ACVR1B, NFKB1, TNFRSF1B, SEMA4D, GPR183, ADORA2B, SRI, MMP14, ACVR2A, IFITM1, NMI, GP1BA, MEP1A, SLC4A4, EDN1, CDKN1A, CCL5, LDLR, EIF2AK2, TNFSF9, SLC7A2, ATP2A2, RGS16, PROK2, LYN, LY6E, IL15, CCL17, PTPRE, CD69, SLC1A2, IRF1, GCH1, CXCL6, ABI1, PDE4B, CHST2, CYBB, KIF1B, SLC31A1, MSR1, PTAFR, TLR1, ADM, ADGRE1, TAPBP, ITGB3, RHOG, TIMP1, RAF1, FPR1, EMP3, BEST1, KCNA3, RASGRP1, CSF1, EBI3, TLR3, ITGB8, MXD1, AQP9, LCK, CD48, NFKBIA, IL18RAP, SERPINE1, CCL2, RELA, CMKLR1, RGS1, IL18, GABBR1, PDPN, BDKRB1, CXCL8, CCL20

Column: mmc6.xlsx-Ag_processing-AP1M2
Genes (229): CLTA, CAPZA2, PSMD6, CCR7, TAP2, FCER1G, PSME4, PSMC5, ABCB9, PSMD12, CTSE, PSAP, HLA-C, PYCARD, TAPBPL, SEC24C, KIF3B, RAB7A, ARF1, PSME3, DYNC1LI1, PSMB10, DCTN1, PSMB5, CD1A, ERAP2, SH3GL2, ICAM1, SEC22B, AP1S1, PSMB6, SPTBN2, ERAP1, PSMF1, RAB5B, LNPEP, PSMA8, PSMB3, NOD2, KIF23, KLC2, CD209, CD74, DYNC1I1, PSMD1, IFI30, CTSS, PSME2, HLA-DPA1, HLA-DOA, PSMD7, PSMD4, CANX, AP2B1, MARCHF8, AP1S2, CD1E, PSMA5, NCF1, HLA-DQB1, DCTN3, HLA-DMA, AP2M1, PIKFYVE, PSMC1, TAPBP, SEC24B, TREX1, NCF2, DCTN5, AP2A2, SEC24D, MARCHF1, TRAF6, RAB3B, KIFAP3, SEC23A, KIF4B, CTSH, DYNLL2, B2M, KIF5A, IKBKG, CLEC4M, PSMB11, LILRB2, BCAP31, PSMA7, PSMC4, KLC1, KIF22, ITGB5, LGMN, CCL19, PSMD10, CD1B, IDE, FGL2, CLEC4A, KIF18A, RACGAP1, VAMP8, CTSL, PSME1, PDIA3, DCTN6, IKBKB, RAB27A, HLA-A, HLA-F, DCTN4, SAR1B, TAP1, HFE, RAB33A, HLA-E, THBS1, ACTR10, RAB10, MFSD6, PSMD14, AP2S1, AP1M1, PSMB2, KIF3C, DYNC1I2, KIF2C, KIF4A, HLA-DRA, DNM2, DYNC1LI2, CD1D, ACE, NOD1, KIF11, SLC11A1, ACTR1B, HLA-DOB, RAB35, PSMB9, PSMC3, PSMA4, PSMD8, KIF26A, PSMA2, KIF2A, RAB4A, HLA-DMB, CD36, HLA-DRB1, HLA-G, KIF2B, DCTN2, CD1C, PSMC2, SEC24A, PSMA6, AZGP1, AP1G1, PSMA1, PSMD13, KIF3A, RAB32, ITGAV, PSMB7, HLA-DRB4, YTHDF1, PSMB8, VAMP3, CHUK, CCL21, RAB3C, CYBA, CLTC, WAS, DYNLL1, HLA-DQA1, RAB8B, MR1, AP3B1, SEC31A, HLA-DQA2, RILP, RAB34, AP1S3, CALR, CAPZA3, CAPZA1, PSMD11, CTSD, TREM2, CTSF, SNAP23, RAB6A, HLA-DRB3, PSMD5, PSMB4, CENPE, CYBB, RFTN1, FCGR1A, CAPZB, RELB, PSMD3, ATG5, HLA-B, AP3D1, KIF15, LAG3, FCGR2B, PSMD2, ACTR1A, NCF4, SEC13, HLA-DPB1, CD207, AP1B1, PSMD9, HLA-DQB2, PSMA3, AP2A1, DYNC1H1, PSMB1, HLA-DRB5, CD68, CTSV, PSMC6, CD8A, OSBPL1A

Column: mmc6.xlsx-endocytosis-CFTR
Genes (104): GRK3, CD3D, TFRC, VAMP2, SYT1, WNT5A, UBQLN2, COPS2, CHRM2, LRP2, BTC, TOR1B, EGF, CLTA, ITSN2, COPS7A, CBL, SH3KBP1, DAB2, STON2, RPS27A, HBEGF, TACR1, NECAP2, SGIP1, SH3GL3, PICALM, AP2A1, ADRB2, SYT11, VAMP4, LDLR, SLC18A3, CLTB, AP2A2, IGF2R, SYT2, UBB, VAMP3, FCHO2, STON1, NEDD8, IL7R, SCARB2, DVL2, CLTCL1, ARRB2, COPS7B, AGFG1, EGFR, REPS1, GRK2, VAMP7, UBA52, COPS3, SH3GL1, AP2B1, TF, STAM2, NECAP1, GPS1, SYT9, AP2M1, REPS2, LDLRAP1, EPN1, CD3G, COPS4, HGS, FCHO1, CD4, CLTC, SLC2A8, COPS8, EREG, COPS5, TGFA, FZD4, EPS15, M6PR, AVPR2, GRB2, COPS6, EPGN, AGTR1, AAK1, SYT8, SNAP91, UBQLN1, VAMP8, AREG, EPN2, ITSN1, EPS15L1, STAM, APOB, TOR1A, TGOLN2, AP2S1, SH3GL2, ARRB1, UBC, KIAA0319, AVP

Column: mmc6.xlsx-fatty_acid_transport-SLC27A5
Genes (74): ACSL1, OC90, NMUR2, ABCD3, PLA2G12A, PROCA1, PRKAA2, ACACA, CPT2, APOE, SLC27A4, AKT1, SLC2A1, FABP1, NMB, FABP5, ATP5PF, SPX, PLA2G2D, PLA2G2F, CPT1B, MFSD2A, IRS2, PLA2G4A, ABCD4, PLA2G2E, ACSL5, SLC27A2, ACSL3, ABCD2, THBS1, PLA2G12B, EPRS1, CD36, THRSP, MIF, PLA2G2A, NTSR1, PLA2G10, ACACB, DRD4, CPT1A, MID1IP1, PNPLA8, PLA2G2C, PLA2G6, AVPR1B, PRKAG2, SLC27A6, PRKAB2, SLC27A3, PLA2R1, PLA2G1B, SSTR4, LCN12, RPS6KB1, PLA2G4F, FABP3, SYK, PLA2G5, ACE, DRD2, PLA2G3, PLIN2, SLC27A1, SLC25A20, ANXA1, AKT2, FABP4, PPARG, DRD3, BDKRB2, ABCD1, LCN1

Column: mmc6.xlsx-lipid_catabolic-ACOT8
Genes (341): GDE1, GALC, ZPBP2, ABHD2, PLCB4, FAAH, SMPD1, NUDT7, PNPLA5, PDXDC1, HAO2, SLC27A2, PLAAT3, ACAD10, LIPN, ACOX2, CLPS, CYP4F3, PPT1, SCP2, PLAAT2, ACAD11, CYP39A1, CES2, PLA2G2E, HADHA, ABHD12, SRD5A3, CIDEA, PNPLA3, ACER2, ABHD3, PNLIP, LIPJ, SCARF1, SPHK1, PNPLA1, PRKCE, APOA5, FGF23, AOAH, IAH1, PLA2G10, ABCD1, SORL1, ENPP7, INS, PLIN5, DAGLB, ETFBKMT, PLCH2, HPGD, PAFAH2, HSD17B11, TNF, HINT2, PRKAA1, CES3, CNR1, SMPD2, HADHB, FUCA1, CLPSL2, GDPD1, HACL1, HSD11B1, ACADM, NCEH1, ETFA, PEX13, ABHD1, GBA3, FABP6, BCO2, LIPH, STS, CYP4A11, LDAH, LIPE, AKR1B10, PNLIPRP3, CPT1B, LRCOL1, PHYH, PLCB2, NAGA, PLCG1, PLA2G12A, ASPG, BSCL2, MMUT, ECHDC2, CYP27A1, SNX17, ADIPOQ, ABCD4, LRP1, AKR1D1, ACADVL, PLA2G2A, LPL, MMAA, CPT2, PLA2G7, SGPL1, FAAH2, PLAAT1, PLIN1, CRAT, PLA2G15, PLD6, PPARD, ADTRP, ACBD5, LPIN1, PECR, CYP1A2, SMPD3, SLC27A4, GM2A, MTOR, SESN2, PLCE1, ECHDC1, NUDT19, EHHADH, LDLR, APOE, LIPK, RAB7A, PCK2, IRS1, PLA2G2D, LPIN3, ABCD3, PAFAH1B3, BCO1, ACAA2, ABHD4, FABP12, APOA4, HCAR2, CLPSL1, MT3, AIG1, ENPP6, HEXA, CES5A, FABP3, PIK3CG, ETFB, ABHD5, PSAP, SCT, NEU3, PNPLA8, HSD17B6, ECI1, PEX2, MCAT, LGALS12, CPT1A, MFSD2A, HADH, AADAC, CYP2W1, SMPD4, LEP, BDH2, FABP2, FABP5, PLAAT4, PLCXD3, PDE3B, ACOX3, APOC1, ABHD16A, ANGPTL3, CPS1, MCEE, PCCB, GBA1, LIPM, ACOX1, PNPLA2, PLCG2, ALDH3A2, CDK4, CRABP1, HAO1, LYPLA2, DECR2, YWHAH, PCK1, CROT, FABP9, ACACB, PAFAH1B2, HSD17B4, HSD17B14, LPIN2, GCDH, IVD, PLA2G6, ASAH2B, PLCB1, CYP3A4, GBA2, PLCD3, PLA2G2C, ACADL, SPP1, PLA2G4C, PPARA, PLB1, ACOXL, PLCXD2, CYP26B1, AKR1C3, SULT1E1, IDH1, PNPLA7, LIPA, ABHD6, CYP1B1, SMPDL3B, SLC25A17, NEU4, ACAA1, PRKCD, HACL2, MLYCD, PLCZ1, AKT1, CES4A, CYP46A1, CYP4F11, FGF21, GPCPD1, FMC1, ACER1, ASAH1, ABHD16B, NAAA, SIRT2, NEU2, PLD2, GLA, PLBD1, THRA, FABP1, PLA2G12B, PLA2G2F, HEXB, SULT2A1, ECHS1, LIPI, IRS2, ABHD12B, PLA2G1B, MECR, PEX7, PAFAH1B1, TYSND1, GLYATL2, NAPEPLD, ECH1, ENPP2, DDHD2, ABCB11, PLCB3, DDHD1, LIPC, PLA2G4F, CYP26C1, ADRA2A, ACER3, APOC2, APOC3, LONP2, DAGLA, CYP4F2, ETFDH, SRD5A1, PNPLA6, CYP4F12, PLBD2, AKT2, AMACR, ACAT1, CYP19A1, FABP7, PLA2G4D, TBL1XR1, ABCD2, APOA1, PCCA, PLA2G4A, PLA1A, PLA2G5, ACADS, NEU1, PLA2G4E, PRDX6, ASAH2, APOA2, TWIST1, PLCD1, PLD1, APOB, INPP5F, IL1B, FABP4, ECI2, CEL, PNLIPRP2, PLA2G3, PLCH1, SCARB1, MGLL, DECR1, CYP24A1, CPT1C, AUH, MGST2, LIPF, ADORA1, LIPG, PLA2G4B, GPLD1, CRTC3, GDPD3, OC90, CYP26A1, CES1, CYP27B1, PLCD4, RARRES2, ACAT2, PNPLA4, CYP7A1

Column: mmc6.xlsx-PPAR-PPARA
Genes (66): ME1, AQP7, SLC27A6, ACADM, SLC27A4, APOA5, SLC27A5, FABP6, SLC27A1, FABP1, ADIPOQ, OLR1, ANGPTL4, ACAA1, LPL, CYP27A1, RXRB, CPT1A, SORBS1, SLC27A2, FABP4, ACOX2, ACOX1, CPT2, PDPK1, FABP3, FABP5, CPT1C, RXRA, SCD, APOA1, ILK, HMGCS2, CYP7A1, ACSL5, UCP1, FADS2, MMP1, ACSL3, EHHADH, CPT1B, ACSL6, PPARD, FABP7, ACOX3, NR1H3, PLIN1, ACSBG1, CYP4A11, FABP2, PPARG, CD36, APOA2, APOC3, ACSL4, ACSL1, SCP2, CYP8B1, PCK1, GK2, ACSBG2, PCK2, ACADL, PLTP, DBI, RXRG

Column: mmc7.xlsx-Sheet1-Gene
Caption: qPCR primers, see **Table S6**  Table S6. Primers used for qPCR assays, related to Figure 6 and Figure 7
Genes (14): GLUL, IL6, SLC1A5, ACAA2, PDHA1, LDHB, GAPDH, CD36, CCL3, PDHB, IL1B, FABP4, GLUD1, PPARG

Column: mmc4.xlsx-macropahges-Unnamed_0
Caption: was downregulated in macrophage from severe patients compared to mild patients (Figure S2C and **Table S3**)  Table S3. Relative expression of 1,526 metabolic genes in macrophages from HCs, mild and severe COVID-19 patients, related to Figure 2
Genes (1522): HPRT1, ENTPD2, ATP6V0B, GALNT9, IDI1, CHST15, MGAT4D, GSTA1, ADH6, AGA, THTPA, CRPPA, NAPRT, GALNTL6, PDE6C, AHCY, COX7A2, MVD, PIGS, ITPKA, POMT1, MTMR2, SUV39H1, MANBA, PNPLA2, HADHB, PFKFB1, ADSL, GALNT10, B4GALNT1, GLCE, B4GALT5, ATP5MF, HSD17B3, LPCAT3, IL4I1, BST1, PPOX, IMPA1, RRM1, TK1, ACSL1, MMUT, VNN2, PDE8A, SAT2, DNMT1, LPCAT2, ACOT4, PDE10A, GSTM4, LARGE1, SOAT1, NDUFS6, ADA, MGAT5, HADHA, UGCG, RENBP, PDE6B, RRM2, EBP, SETDB1, INPP5D, HPGDS, GPLD1, DSE, ST3GAL3, PDE1B, CRYL1, NUDT9, IMPDH2, GDPD1, GFUS, ATP6V0A1, NUDT2, SGMS2, ENTPD3, LHPP, ACER2, SUV39H2, SOAT2, NDUFS1, ALAS2, AKR1C2, IDO2, PNPLA7, ATP5MG, MBOAT1, ACADVL, CA6, DGKZ, SDHC, FECH, MPST, POLR3E, ACADM, ALG12, ACADS, COX11, ENPP6, ALDH9A1, ATP6V1C2, NDUFB10, B3GAT1, PLD1, BCAT2, GCNT4, SGPP1, DPM2, CYP11A1, ENO2, IDH2, BHMT2, PSTK, SCLY, PDHB, B4GALT6, POLR2J, OCRL, ATP6V0C, CYP27C1, ALDH3B1, CNDP2, MTHFD1, CMAS, LTC4S, TKFC, B3GALT4, PGAM4, UGT1A6, MTMR6, AASDHPPT, DGLUCY, CERS3, NT5C2, DHRS3, DDO, NSDHL, GUCY2F, CKM, MGAT2, GDA, ACSL3, GALNT15, MGAT1, HKDC1, ACOT1, NDUFB9, GALNT7, OPLAH, CYP1A1, B3GALNT1, NNT, PNPT1, P4HA1, UCK1, CPT1C, EPHX1, GLS2, POLR3H, HAGH, NAGLU, NOS3, ALDOA, NDUFAB1, B3GNT7, C1GALT1, DGAT2, POMK, AGXT, BPNT1, UCK2, AASS, QDPR, PTS, GART, ADO, PNPO, APIP, PTGES2, UGDH, PIKFYVE, MAN1B1, PIGO, PIP4K2C, EOGT, ACYP2, CYP26A1, POFUT1, SLC33A1, UPB1, SYNJ2, AMY2B, ATP6V1E1, UQCRHL, ALG3, GYG1, B3GNT3, XYLB, UXS1, AMPD2, POLA1, PGM3, MGAM, GNPDA1, SORD, PRIM1, LDHB, ASPA, TM7SF2, DAO, GPX8, ASL, HSD3B7, MTMR7, ARG1, MINPP1, GPAT4, HS3ST2, ASPNAT, LDHA, DNMT3B, PLA2G6, NDUFB3, CSGALNACT1, POFUT2, FCSK, GSTZ1, GGCX, ELOVL7, SETD2, KMT5B, MAN1A2, OAT, PLA2G7, PGLS, BAAT, PIPOX, ATP5PF, MCCC2, AK2, PIGQ, GUCY1B1, ACACB, TALDO1, PDE3A, SETDB2, POLR3G, SUCLG1, CHPF, SHMT2, HYAL2, KYAT1, ELOVL3, PAFAH1B2, ASMT, PPAT, CA14, ZMPSTE24, CYP2U1, NDUFA13, ASAH2, PCYOX1, KDSR, ST6GALNAC3, RDH11, ALDH1B1, INPP5A, TYMS, PLOD1, GSR, PPT2, ALDH4A1, GYS1, CES2, AOC3, FASN, ABHD17C, UGP2, CA12, CTH, B3GAT3, IPMK, GCNT2, NFS1, ALOX12, GALNT11, POLR1A, PLPP3, TXNRD1, SAT1, PNPLA6, DHRS4, PDE4B, PAICS, GOT1, GLB1, NDUFA6, PTGIS, CA2, UCKL1, DCXR, GMPPA, HDDC3, TPI1, NSD1, GBA1, HS3ST3A1, DOT1L, POLR1H, CYP2S1, LPIN3, DGKH, B3GALNT2, SETD1A, HAL, AK3, GPT, GPHN, PCYT1A, RDH10, INPP1, PLCG2, GLO1, CRLS1, OLAH, OGDHL, SARDH, FUT2, PISD, ENPP7, GAL3ST1, PLA2G10, PFKFB3, GAPDHS, NAGS, UST, NADK2, PANK1, RDH12, SRD5A2, CYB5R1, NDUFS8, POLR2A, ELOVL1, HSD17B2, KYAT3, NDUFC2-KCTD14, A3GALT2, POLR2E, ARG2, CH25H, HSD17B4, NTPCR, DCTD, PLA2G4D, MAN2A1, PRPS1, GFPT1, MTHFD2L, NDUFV1, SPHK2, TKT, UGT2A2, SQOR, NDUFB1, PRPS2, HS3ST1, PIP5K1C, CHSY3, CHST2, CANT1, HIBCH, FUT3, GALNS, CTPS2, MPO, NDUFS4, NDUFS5, AHCYL2, PYCR2, PNMT, CHPF2, COX4I1, VKORC1, PC, HDC, ST3GAL1, DHFR, COX6B2, HYAL1, DCTPP1, MTFMT, AKR1C4, NEU3, ATP5F1A, ENO4, UROD, INPP4A, AGPAT2, HSD17B6, B3GNT4, PPCS, MGST1, AKR1B1, MECR, PLA2G2D, NDST1, HAO1, RPE, FUT4, COXFA4L2, MTR, DMGDH, KMT2A, CA4, LDHAL6A, CYP7A1, MAOA, COQ6, NDUFB5, PLCB2, UGT8, SLC27A5, ATP6V0E1, NME6, PIP5KL1, NEU1, PLD2, MPI, ASAH1, GPX2, IDS, PIGA, SHMT1, GPCPD1, PIK3C2A, PDE4A, CHST11, GSTO1, INPP4B, ACP1, FDFT1, PLA2G4E, CA8, CERS5, CYP2D6, CYP39A1, DGKB, MGLL, MIOX, POLR1C, ATP6V1F, PIK3CG, CHST12, POLD2, ADCY7, EHMT1, SRM, SRD5A3, SDHD, PCCB, HACD4, CBS, ABHD14A-ACY1, DPAGT1, POLD4, PIGF, ECI1, RETSAT, NUDT5, HYAL3, PYCR3, CARNS1, PDE6D, LYPLA1, ECHDC1, PECR, INPPL1, DHRS9, SPTLC2, GUCY2C, ABO, HACD3, LIAS, FUCA1, PLCB4, TMLHE, GRHPR, GMDS, ACP2, EHMT2, COX8C, PCYT2, NUS1, MGAM2, AK5, AMT, BPNT2, TXNRD2, GPD2, RPN2, PIP4K2B, COX7A2L, CHKA, CYP3A4, PFKL, HNMT, PLCE1, COQ7, RPIA, SMOX, MTMR8, PTGES3, RPE65, PLD4, CHST1, CYP3A5, CA9, ABAT, UGT1A7, GMPS, B3GALT6, MGAT4A, ACO1, UQCRH, ENO3, HMGCS1, PDXP, IDH3G, ASS1, FADS1, CKB, AUH, EXTL2, INPP5B, PYGM, AKR1C3, THEM5, NDUFA10, NMNAT3, GALNT12, PGS1, PDE1C, COX7C, ST6GALNAC4, GPAT3, B3GNT5, GSTA3, ABHD17A, ETNK1, UQCRB, ATP6V1C1, LCAT, DGUOK, UAP1, B4GALT1, COXFA4, AOC2, NNMT, NDUFA9, HK1, ACO2, PLA2G4B, PRDM6, ACLY, FAH, HSD17B10, ST6GALNAC5, GCH1, TPO, ENGASE, MTMR3, GLUD2, NDUFA3, SPR, ATP6V0D1, ACSM3, MAN2B2, ELOVL4, UPRT, NAGK, B4GALT7, GANC, AGPAT4, DHFR2, EARS2, MAN2C1, AANAT, ATP6V1E2, MOGS, INMT, MDH2, HS6ST1, GBGT1, PDSS1, NT5E, CYP24A1, PGAM2, ECHS1, ADH7, COX10, PRODH, SRR, POLR2G, FNTA, NDUFA11, ADPRM, MAT1A, GNE, HSD17B12, STT3B, P4HA2, ACSBG2, AKR7A2, SGMS1, SEPHS1, CYB5R2, PTDSS1, INPP5F, LPCAT4, LPIN2, PIGW, CERS1, CYP2E1, ALG8, ATP5F1D, MIF, PLA2G1B, CKMT1B, GCDH, ST20-MTHFS, MTMR14, POLR1F, DGKA, TAT, COX17, MBOAT7, GAMT, GALNT8, PCCA, PDE6G, SETMAR, BDH2, LPGAT1, NIT2, MGAT4B, POLR2F, DPM1, CHSY1, CYP7B1, CPT1B, GALNT16, CDA, HACD1, POLR2K, CAT, PANK4, PLA2G4C, PDE5A, PPA1, NME7, PLA2G2F, CERS6, CHAC2, AHCYL1, PLA2G12B, VKORC1L1, ALG2, UPP2, G6PC3, AK6, FMO3, PDE7A, POLR2D, ADH1C, DHCR24, ADSS1, ABHD17B, PLAAT3, COX6A1, GGH, DLAT, ENTPD8, IDO1, UROC1, ME2, FUT1, CYB5R3, SMS, B3GLCT, CYB5R4, FNTB, IDH1, PDE9A, BCAT1, ACAT1, COX6C, CHST4, POLR3D, HMOX2, OGDH, PRXL2B, GK, CYP2C18, XYLT2, NAT8, ENOSF1, ACSL6, ACAA2, ACACA, RFK, DGAT1, FHIT, ATP6V0D2, PIGG, ST8SIA5, TPH1, POLR1E, NT5C3A, PCYT1B, GALNT18, IDNK, NDUFS3, ALPL, RDH16, DTYMK, CHST10, ALDH5A1, HEXD, PHOSPHO2, HIBADH, B4GALT2, UQCRFS1, KHK, PDE6H, PTEN, SDHA, UQCRC1, ADCY6, CSGALNACT2, MAOB, DGKD, IMPDH1, GPX3, ALG5, NDUFS2, PAFAH1B3, ADCY4, NDUFB2, EXT1, EXTL3, POLD3, CERS4, ACSL5, ALDOC, AK4, LRAT, PIGH, MAN1C1, BPGM, GGT5, SELENOI, GGT1, POLA2, NAGA, NDUFB11, NME2, GPT2, PIGL, ST6GALNAC6, MAN2A2, CAMKMT, GMPR2, PLA2G15, ADCY3, RXYLT1, CYP19A1, LSS, GBE1, AGK, MOGAT1, ENPP4, ATP6V1G1, ST3GAL4, NSD2, DERA, NPL, GAD1, DOLPP1, CYP27B1, HMGCR, PGP, CA5B, NDUFV3, BTD, ENPP1, UMPS, PYGB, PANK3, ACOX2, TBXAS1, GSTA4, CHAC1, SACM1L, ALDH3B2, HCCS, B4GAT1, ALOX12B, CERK, PAFAH1B1, POLR2I, AMY1A, BCKDHB, GPAT2, GSTT2B, INPP5K, HYI, B3GNT2, AMDHD1, NQO1, ADPGK, ALDOB, GNS, PAPSS1, NMNAT2, FDPS, PLCD1, PLA2G4A, RFNG, ACY1, ADCY9, PGM2L1, ENTPD1, PMVK, SMPD3, MRI1, ATP5MC2, TECR, MBOAT2, ALAS1, FLAD1, ENTPD4, ALDH1L1, B3GALT2, GXYLT1, AGPAT1, AOX1, HGSNAT, CDIPT, PI4K2B, HPSE, GALE, TIGAR, PRIM2, ETNK2, GLDC, COX5B, PGAM1, CERS2, POLR3F, AGL, QPRT, AFMID, GUK1, SDSL, PDE2A, POC1B-GALNT4, PFKFB4, PTDSS2, ACOT7, NDUFC1, RDH5, KMT2B, PKLR, IDH3B, ACADL, ENPP3, PHYKPL, NAT1, BBOX1, ALG10, DHDH, PIK3C2B, SULT1E1, GYG2, ST3GAL2, CPS1, DHCR7, PAFAH2, B4GALT4, BCO1, ACSBG1, FMO4, GUSB, MOCS2, PIGC, DGKI, SUCLG2, GALNT1, CA5A, LPCAT1, GSTP1, POGLUT1, TKTL2, PDE7B, PIGV, SUOX, PFKM, EHHADH, POLR2C, PTGS2, ST3GAL5, ITPK1, NME4, BLVRB, HSD17B1, EZH1, PMM1, ME3, PLCG1, HS6ST2, ALOX15, HADH, PDHA1, ANPEP, HSD11B2, NME1, DUT, ISYNA1, ALDH3A2, HS3ST3B1, GAA, B3GALT5, PIK3C2G, PIK3CD, FUT6, MTHFR, PLA2G2C, NPR1, MMAB, ALDH1A1, HMGCL, PPT1, SCD, L2HGDH, CMPK2, ADCY5, LDHAL6B, HYKK, ATP6V1G2, NEU4, LCLAT1, PYGL, NDST2, EXT2, AK7, ACSS3, AWAT2, DGKQ, HK2, RCE1, JMJD7-PLA2G4B, OXCT2, GLS, COX6B1, POLR3GL, NDUFA2, ACOT8, POLD1, POLE4, CPT2, POLR1B, ACSM1, NDUFA1, MGST2, NDUFB8, GNPDA2, FBP1, AKR1D1, GALNT6, TPK1, UPP1, PANK2, ST6GALNAC1, PIGK, AMY1C, ALG6, GGT7, RGN, HSD11B1, POLE3, ATP5ME, DPYS, ST3GAL6, HPD, DCT, POMGNT2, RRM2B, COASY, LCT, SCD5, ATP5MC3, NMRK1, SQLE, ADCY10, APRT, NDUFS7, SC5D, PLPP2, ACOT2, NME1-NME2, PTGS1, ATP5F1E, LIPC, PHGDH, PLD3, HEXA, GSTM1, CYC1, CBR3, COX15, CYP3A7, CHST14, CSAD, CHST3, NUDT12, PRDM2, ADH5, CDS1, GSTM5, PIGT, ACOX1, VNN1, RIMKLA, KMT2D, ATP5PO, SPAM1, NDUFA12, EXTL1, LARGE2, C1GALT1C1, GALNT14, PPCDC, ODC1, AGPS, DCK, GAPDH, NDUFA5, CYP46A1, GSTK1, NANS, GXYLT2, AMACR, NMRK2, ATP5F1C, GBA2, PTGDS, PIK3CA, BCKDHA, COQ2, IDH3A, PLCD4, CBR1, TMEM86B, CYP2A13, PSPH, HS2ST1, PGD, AMD1, PDE1A, RPN1, OXSM, POMGNT1, IMPA2, CMPK1, MARS2, CHST6, DHODH, GGPS1, ENTPD5, PMM2, KMO, DLST, DAD1, GPAM, MGAT3, MLYCD, PAPSS2, GCLM, CYP2C8, RIMKLB, DHDDS, MAT2B, FH, CHPT1, ALG1, TDO2, CHST13, B3GNT6, CYP1B1, ARSB, GALC, EPRS1, TXNDC12, GSTO2, GLUD1, MTM1, FPGS, AKR7A3, SMPD4, POLE2, NSD3, PI4KA, ALDH2, ACADSB, MFNG, AGMAT, ACSM6, UQCR10, ST6GAL1, PIGX, ACYP1, CYP2B6, ACSL4, ALG9, ATP4B, OGT, CTPS1, ACHE, GPX7, ALG10B, ECI2, ADSS2, BLVRA, ATP6V1D, SDS, GLA, SYNJ1, GNPAT, POLR2L, FOLH1, ACAA1, SPTLC3, RBKS, PI4K2A, COX8A, FTCD, SPTLC1, GCAT, KMT2E, POLR3A, PDE4D, UAP1L1, PIGZ, COQ3, CYP2F1, PDXK, FPGT, ALAD, ENPP2, CHST7, GFPT2, KMT2C, LIPA, HYAL4, NME3, ATP5MC1, GALK1, PIK3CB, PDE4C, AK9, B4GALT3, NOS2, HMBS, CYP2R1, PHOSPHO1, POLR2H, COX7A1, TKTL1, PDE3B, GPD1, ATP6V1H, GALT, PGM1, HEXB, POLR2J3, ALG13, GALNT4, CYP2C9, POLR3B, GCSH, ITPKC, ELOVL5, PIP5K1B, GALNT2, PLPP5, ST8SIA1, NT5C3B, GGT6, GCK, TK2, DBT, ACSS1, SCP2, GUCY1A1, AMY2A, CA13, SEPHS2, AACS, ENTPD6, IDUA, ENO1, DEGS1, PFKP, ETHE1, ALDH1A3, GANAB, GDPD3, MOCOS, PRDM7, HSD17B8, ACOX3, CEL, AK1, CHKB, GCNT1, NAMPT, NAT2, SUCLA2, PPA2, GPAA1, AMDHD2, P4HA3, GLYCTK, ALOX15B, ATP6V1A, POLR3C, CKMT1A, CES1, KMT5C, ALDH6A1, ALDH3A1, GLUL, GPX4, LIPT1, SMPD2, PNP, INPP5E, UROS, GOT2, PLCB3, COX5A, SEPSECS, MOCS1, MTHFS, CDO1, CA3, ALDH1A2, A4GALT, CP, ASNS, B3GAT2, DPYD, MAT2A, ACSF3, KMT5A, PYCR1, LDHD, PNPLA3, GPD1L, GMPR, AMPD1, HOGA1, SETD7, STS, POLR3K, GCLC, PLPP1, CYP4F3, AADAT, ADK, SETD3, DLD, ACAT2, PLOD3, GATM, LTA4H, PNPLA4, MDH1, EZH2, CS, PLCH1, BDH1, XYLT1, NDUFB6, DGKE, PFKFB2, COLGALT2, PIP5K1A, ALDH18A1, ATP5F1B, ICMT, NMNAT1, ADCY1, ATIC, L3HYPDH, MOGAT2, PLCH2, MSMO1, PDE8B, HSD17B7, HLCS, ACER3, LPL, SGPL1, MTMR4, CPOX, HK3, UGT2B7, LIPT2, ATP6V0E2, ATP6V1B1, SRD5A1, PLA2G3, CYP51A1, SULT2B1, OXCT1, LDHC, PIGB, ALOX5, CPT1A, INPP5J, ST6GAL2, PEMT, ACAD8, PGK1, ADCY2, POLR1D, ALDH1L2, ITPKB, GGCT, DDOST, IPPK, PKM, LPIN1, NDUFB7, ATP6AP1, TXNRD3, PLCB1, AK8, UQCR11, CYP2A6, FMO5, UQCRQ, NADK, ATP6V1G3, PGM2, MCCC1, ACSS2, PIGN, NDUFA7, PDE11A, NT5M, MAN1A1, PCK2, PIK3C3, IVD, ADI1, ATP5PB, PCBD2, EPHX2, NDUFB4, CHIT1, TYMP, MTHFD1L, NANP, GPI, XDH, CKMT2, DHRS4L2, CYP27A1, GMPPB, GNMT, PLA2G2A, CAD, G6PD, FKTN, HPSE2, SPHK1, LFNG, SETD1B, PIGU, MGST3, COLGALT1, POLR2J2, ME1, SDR16C5, MTHFD2, FKRP, SGSH, MTMR1, NPR2, CYP2J2, AKR1C1, PSAT1, POLR2B, NDUFC2, MTAP, ACSM5, PLA2G12A, CEPT1, FXN, GSTM2, DOLK, POMT2, SGPP2, ACP5, UQCRC2, CNDP1, ALG11, PGAP1, AZIN2, LIPG, ITPA, POLE, COX7B, CHDH, AKR1B10, TPMT, PLCD3, AMY1B, PDSS2, PIP4K2A, GALNT3, ELOVL6, HAAO, MVK, LRTOMT, ATP12A, TCIRG1, ATP5PD, CYP21A2, GSTA5, FADS2, DGKG, CDS2, PIGP, PCBD1, GALNT5, GSTM3, ADA2, STT3A, PDE6A, CARNMT1, LAP3, PI4KB, PLB1, CYB5R5, NT5C, NADSYN1, PFAS, B3GALT1, GSS, MAN2B1, HMGCS2, KL, COX6A2, RPEL1, FUT8, PTGES, COMT, FUCA2, HGD, UGT2A1, FMO2, KYNU, AGPAT3, DEGS2, GUCY2D, PLOD2, ALDH7A1, DNMT3A, DPM3, TUSC3, COQ5, ENOPH1, GNPNAT1, ATP6V1B2, HMOX1, ALG14, NDUFA8, LYPLA2, AMPD3, AOC1, GCNT3, PRUNE1, GALM, HACD2, CYP17A1, AGPAT5, FUT7, SMPD1, PIGM, SDHB, NDUFV2, THEM4, MCEE, ASH1L, GSTA2, H6PD, MCAT, ATP6V0A2, TST, PLA2G4F, FAHD1, ARSA, NUDT16, ATP6V0A4, AKR1A1, CD38

Column: mmc3.xlsx-KEGG_metabolism-HK3
Caption: 1,526 genes have detectable values in our single-cell RNA sequencing (scRNA-seq) dataset (Figure 1E and**Table S2**)  Table S2. List of the 85 metabolic pathways and genes from KEGG database, related to Figure 1
Genes (76): LIAS, ACACA, AGPS, MGAM, PANK1, GOT1, SDS, GUSB, BCAT2, MT-ND1, CYP46A1, B4GALNT1, PIK3C3, GLYCTK, DOLK, NFS1, ACAA2, HAL, HPRT1, MTR, ACAT2, UGDH, GLUD2, OGT, OTC, XYLT1, GALM, PNPO, RFK, NEU1, A3GALT2, CYP2D6, GALNTL6, ASPDH, ALAS1, DHFR, CS, DAO, GATM, CAD, CYP11A1, CYP1A2, FUT8, SHMT2, HYAL2, GPI, TDO2, MDH1, GPD1L, OXSM, DGLUCY, ELOVL6, CTH, POMT1, SPTLC1, ACSS1, NUDT9, GCH1, MPI, FDFT1, B3GNT5, PIGA, AASS, CYP1A1, CDO1, HMGCS1, PAH, CHIA, HK3, GGT7, TAT, GADL1, PCYT2, PLA2G10, PAPSS2, BCO1

Column: mmc3.xlsx-KEGG_metabolism-HK1
Genes (73): CYP17A1, UROC1, HYAL1, SELENOI, GALK1, PDXK, CYP39A1, PAPSS1, ACACB, ALAS2, PLA2G2D, B3GALT1, ALDH7A1, CTH, DHFR2, HLCS, ADPRM, DDC, QPRT, CHIT1, CYP2C9, GAD1, GLS2, LIPT2, IDO1, ALDH2, ACP5, NEU3, SHMT1, MTM1, GALNT5, KL, GAMT, HADHB, B3GALNT1, PLPP1, ASS1, CBS, NAT2, B4GALT1, SQLE, MT-ND2, BCAT1, PIGH, SPTLC2, HSD17B12, GLUD1, GPD1, B3GALT4, PMM2, ACSS2, SDSL, IMPDH1, PANK4, HK1, COQ2, EOGT, NTPCR, DPAGT1, ACAT1, ALPL, ACLY, MGAM2, G6PD, DHODH, XYLT2, HMGCS2, ADH1A, UGT2A1, MDH2, GGT6, POMT2, GOT2

Column: mmc3.xlsx-KEGG_metabolism-HK2
Genes (75): ADH1B, GLS, PDXP, HMGCL, MTHFD1L, AGXT, NUDT5, PMM1, EARS2, HSD3B7, BPNT1, SCLY, GPD2, TAT, UGT2A1, SPAM1, IMPDH2, PDHA2, PGLS, CEPT1, CYP2D7, HADH, ALG5, GALT, GALNT17, GGT1, SPTLC3, GAD2, MT-ND3, BCAT2, ALPI, ACAA1, HACD2, IL4I1, ALDH3A2, HEXA, ACSS3, HMGCS1, B4GALT7, MCAT, ACP1, GBGT1, UGT2A3, COQ3, NEU4, AMDHD1, ACO2, POFUT1, STS, ST3GAL2, ASL, PIGC, PLPP3, MTMR1, BTD, GAA, GLUL, LSS, IDO2, CKM, ALPL, AOC3, CS, CYP3A4, B3GALT2, PLA2G2E, UMPS, B4GALT2, AADAT, PANK3, NAPRT, HK2, POMGNT1, LIPT1, NAT1
